Source: Rummagene, which extracts columns of genes from supplementary tables. Genes are given as human symbols even where the study used another organism, and not in the table's order.

Genes (187): PER2 G3BP1 PLK1 FBXO5 KIFC1 FKBP4 GFPT1 SKP2 GATA1 PRKDC MAPK3 DAB2IP PRDX2 ALDH1A1 CDK5 PTPN11 MAPK9 RPS6KB1 PIN1 STAT6 MECOM OPTN NFATC3 RRM1 PPP1R1B MRE11 RAD9A PRKAA1 USP16 CHEK2 DDX24 RPS6 MAX ABL2 IRS2 BECN1 PBK MAP3K5 RAF1 PDK1 MYC IKBKE CDK4 OGT HSP90AB1 HK2 LATS1 TP53 SLBP ITCH PDXDC1 BIRC5 SHC1 AURKA SLC9A1 ACADM GSK3B AKT1 CSNK1E CSNK2A1 SATB2 CARD9 CDCA5 KDM5B CCNA2 NUCKS1 CSNK1A1 KAT5 FZR1 PRKD1 ZFPM1 RPS6KA4 ERBB2 EPAS1 CDK5RAP2 BAZ1B DDX5 PIM1 FXR1 CAD EGFR ABL1 TPX2 DNMT1 BCL2L1 MAVS RAD51 SIRT2 PAK1 SP1 YTHDF2 NR2F2 PTPN2 CDK1 GRB10 NEK9 MAP2K3 CDK2 MAF1 PIAS1 PDPK1 ARHGEF6 NCK2 UBE2S HTT TPT1 PFAS PKMYT1 SLC19A1 CTNNA1 MGA TBK1 FANCD2 GSK3A HBP1 DTL IDH2 PTK2 GMNN PBXIP1 IKBKB MAP4K1 GIGYF2 ATG5 NACA ASNS PIK3R2 MDM2 DHPS KDM2A SLC4A1 BUB1B FBXO22 CDKN2A RXRB IKZF1 STAT5A IGF1R ZWINT DUSP3 TOP2A UBAP2L MAPK1 SCD CBX4 JUND SQSTM1 CEBPB STMN1 HDAC2 MAD2L1 PPP1CC CHKA RRN3 TOPBP1 BCL10 FLCN TRAF6 HIPK2 RUNX1 CCNB1 SYK CAT BRD2 POU2F1 PRKCD ESR1 PRKACA CDC20 TYMS CDC6 NBN TXNIP XPO5 PTPN6 UHRF1 PINX1 CDK6 EIF2S1 SSH1 SPAG5 PPARG INCENP SMAD1 LCP2 AHSA1 HIF1A
Column: 12964_2025_2185_MOESM5_ESM.xlsx-Ima_vs_Ctrl_network_nodes_200-Unnamed_1

Genes (98): EPAS1 CEBPB MAPK3 KDM5B EGFR CDK5RAP2 TP53 GIGYF2 CSNK2A1 BIRC5 MAPK9 PPP1CC AURKA KAT5 MECOM MAP4K1 PIN1 ALDH1A1 PTK2 ABL1 AKT1 PIAS1 MAP3K5 SP1 AHSA1 SLBP PIM1 HIF1A PRKD1 SKP2 CSNK1A1 PLK1 CDK5 PAK1 CSNK1E FZR1 ESR1 INCENP ABL2 CDK6 IKBKE CHEK2 MYC CHKA CARD9 PER2 SPAG5 MRE11 MAPK1 BECN1 NUCKS1 CDK2 TRAF6 PTPN6 MAX GSK3A CCNB1 HIPK2 SMAD1 RAD9A PPARG PRKACA ARHGEF6 CDKN2A ERBB2 DTL RPS6KA4 TBK1 STAT5A LATS1 RPS6KB1 GATA1 PTPN2 CDK4 RXRB NBN GSK3B CDC20 HSP90AB1 CDK1 KIFC1 MDM2 PTPN11 PPP1R1B PDPK1 DAB2IP PRKAA1 IKBKB ITCH GRB10 BCL10 PRKDC FBXO22 SYK PRKCD MAVS DUSP3 IGF1R
Column: 12964_2025_2185_MOESM5_ESM.xlsx-Ima_network_edges_429-Edges_of_the_network_representing_the_Imatinib-induced_remodelling_in_sensitive_cells_K562_and_LAMA84

Genes (186): STAT5A KDM2A PRKAA1 G3BP1 DUSP3 ALDH1A1 MAP2K3 PTPN6 SYK PRDX2 UBE2S PIM1 PBK FKBP4 MAPK3 ASNS CAT IKBKE IGF1R NUCKS1 DAB2IP MECOM MAP3K5 SATB2 TOPBP1 RRN3 PIAS1 CDC20 CAD SLBP MAVS PDXDC1 CDK6 NR2F2 BCL2L1 PLK1 BECN1 HK2 DTL BUB1B PTPN2 EPAS1 SCD DDX24 BCL10 GIGYF2 CDK1 MAX PRKACA PPARG TXNIP PPP1R1B CEBPB TRAF6 DNMT1 MYC PINX1 HIF1A SPAG5 PRKDC SKP2 PRKCD MAD2L1 GSK3B BIRC5 ABL1 SSH1 GMNN MAPK1 NACA FZR1 CSNK1A1 CDKN2A MAPK9 HBP1 ZFPM1 PRKD1 POU2F1 IKBKB GFPT1 SIRT2 KAT5 AHSA1 SLC9A1 LCP2 SP1 FBXO22 RPS6KB1 AKT1 PTK2 TP53 XPO5 RAD9A KIFC1 MAF1 CDK5RAP2 ITCH EGFR PIN1 CARD9 SLC19A1 CDK5 GRB10 EIF2S1 STMN1 RAD51 CSNK2A1 MDM2 PPP1CC HIPK2 BRD2 FANCD2 UBAP2L GSK3A TBK1 STAT6 LATS1 PAK1 BAZ1B ERBB2 INCENP JUND OGT HDAC2 PBXIP1 CHEK2 AURKA CDCA5 FXR1 PDPK1 PFAS USP16 CTNNA1 PTPN11 MRE11 PDK1 UHRF1 ACADM MAP4K1 CDK4 IRS2 PER2 IKZF1 TYMS RAF1 SLC4A1 HTT DDX5 IDH2 PIK3R2 MGA CSNK1E KDM5B CBX4 YTHDF2 CCNA2 HSP90AB1 FBXO5 RPS6KA4 CHKA NFATC3 OPTN NEK9 TOP2A DHPS TPT1 RPS6 GATA1 SQSTM1 CCNB1 RUNX1 TPX2 RRM1 FLCN ESR1 RXRB NCK2 CDK2 ATG5 CDC6 ZWINT PKMYT1 ABL2 ARHGEF6 NBN SHC1
Column: 12964_2025_2185_MOESM5_ESM.xlsx-Ima_network_edges_429-Unnamed_1

Genes (687): FADD RNF7 UBA1 SIRT1 MAZ HSD17B10 KDM3B PPP1R9B IRF5 CAT MAP4K1 MSN MYO1C TTK EIF2AK2 DAP RALA PARP1 RIN1 NFKBIB SPHK2 VIM PFKFB3 DAXX CAMK1 PAK1 DVL2 HDAC3 STAM2 AP2M1 NCOR2 MYL12A ATP7B RB1 RIPK1 FBXO5 RAP1GAP MAF1 TRIM28 TAL1 MAPKAPK2 CEBPA PSTPIP1 PIP4K2A JUN LIMK2 LARP6 STK11 LMTK2 EEF2K ATP1A1 NCK1 LASP1 KIFC1 PARK7 FES FBXW8 ESPL1 MAP2K4 CARD11 MYLK CDKN1A KMT2A CDK4 CCNT1 TXNIP SHOC2 ITGAL PLK1 EWSR1 AKAP9 UBE2L3 SMAD2 TRAF2 HDAC1 TOPBP1 CSNK1A1 PSMD7 MECP2 DLK1 SPRY2 TDP2 USF2 MFN1 PRDX6 SGK1 RNF5 SREBF1 RPA1 MED12 MDC1 GRK2 KHDRBS1 RDX TOP2A DHX9 KRT8 VCP SLC9A1 KDM6A PTPRC UIMC1 RAD23A KIF13B AURKA LPIN1 CLIP1 SSH1 YWHAB DYRK1B ASNS IMPDH1 TNFRSF1A TOP1 GAB2 ANXA1 STAT2 CAST BIRC2 HSPA8 TBXA2R KPNA2 MAPKAPK5 STK24 CNOT12 ARAF KIDINS220 MAGEA3 TRADD CLSPN GATA1 KLC1 EEF1A2 CTNND1 PCYT1A LRP6 IRAK1 NR3C1 HIRA SND1 PFKM OFD1 SMAD5 NUP98 BAG3 ARPC1B SREBF2 CDK1 RAF1 NUP153 TAB2 CARM1 FLCN ZWINT PIM2 MAPK6 CENPU EIF2S1 ARHGAP35 CSNK2A1 RPTOR CAMKK2 NEDD1 DES DAB2 PML NME1 CAPN2 RBBP8 PPP1R12A TANK STK38L SNX9 MEF2C OGT FUS FLI1 YWHAG MAPK12 RACGAP1 SHC1 WDR62 NACA WAS HK2 PPP2R5A TAOK1 SRI CDC42 CDC27 ATF2 TNPO1 NR2F2 SHMT2 PPP1R15A NFATC1 ETV6 CASP7 HBP1 GNAQ PAX7 SCRIB DYNLL1 MARK3 TAB1 FANCD2 FBXW7 UHRF1 PRKG1 PCBP2 ARHGAP26 ARNT ALDH1A2 DNMT1 ZEB2 FH CTTN ITCH ATG9A SOX6 HNRNPA1 HSPB1 GMNN NCOR1 HAT1 XPC SLC19A1 PHF8 DNMT3A NFKB1 MFN2 KEAP1 SP1 ACSS2 TPD52 HMGA1 SKI EP300 YTHDF2 PFKP IDH1 PPP2CA MAP2K7 HSP90AB1 ACTB CCAR2 STMN1 PSMD2 TCOF1 TARDBP KIF2C ERCC6L IRAK4 GRB10 ARHGDIA PTPN12 CSRP1 HDAC6 JUND NUMB SUFU NBR1 KAT8 PRKAA2 PLD1 ID2 BCAR1 GEM ZNF148 ANAPC1 KCNH2 TFAM PBK PTEN RPS6 ALDH1A1 REL NAMPT PPP1R1B KMT2D CDCA5 RBPJ ARRB2 ADD1 SIRT3 RET RACK1 SMARCAL1 PRKAB1 ACADM LYN WDR45B NEFH RUNX3 MED1 BMPR1A LARP7 ENO1 PRKN TSG101 XIAP BECN1 NFX1 PRPS2 TGFB1 HMGA2 PCNA SPEN TGFBR1 AXIN1 DYNC1LI1 RHOT2 TNK2 MED13L NCOA6 ATM MARK2 PRKAG1 PRKCE CFL1 ROCK1 FCGR2A ZDHHC5 SH2B1 AMFR MAFG GLI3 MAVS TCF12 PRKDC GTF2I RAB7A TCF3 APAF1 NDRG1 IL16 APLP2 PPP3CB CDK5 MTOR PER2 BRD2 PLA2G4A WBP2 DDX5 MYL6B BRIP1 NUMA1 SP100 IGF1R PGM1 CRBN EIF4EBP1 ARHGEF12 PGAM1 MAPK14 RXRA VASP HSF1 IKBKE NR2F6 WRN CEP55 CASP6 FER UBE3A FHOD1 CCNB1 TYK2 PFKFB4 PBXIP1 RFX5 ARHGEF6 EIF2S2 TRIM24 FKBP8 PPME1 CALM1 PIK3C3 TTC5 LAMTOR1 PRKACA MTSS1 GORASP1 RANBP9 GNA13 RANGAP1 KDM1A BAK1 TP53BP2 PAK4 XPO5 CHN2 SIRT4 GRAP TIMELESS STAT1 ADAM17 G6PD BCL10 JAK1 MAPK8 DCK CIITA BTK SQSTM1 PRKAA1 IKZF1 CARD9 BLVRA MSX2 MAPK1 YES1 IRS2 TP53 CSNK1D CUL3 PPP5C BID RPS6KA4 ABL2 EIF3F KSR1 DOK1 ARRB1 PHOX2A BAZ1B TBK1 SIRT7 MECOM ACD LZTR1 ZMYND8 ARHGEF2 LDB1 PRKD2 DPYSL2 EXOSC9 NTRK1 NCOA2 DNAJB1 NFKB2 MPRIP TFCP2 PIK3CB LATS2 ITGB3 SIK3 CDC25C ACLY CRKL SMC3 SRC FOXN3 TPR RANBP3 PPM1B CAPZA1 PRKCD GPHN ARID3A PRKCA MITF PLSCR1 GSK3A PI4KB HIPK2 CRK JUP NUAK1 NRBF2 DHODH CDK5RAP2 IKBKB TUBB PRKAR1A NES AKAP13 KAT7 TBCB TPX2 RNF111 PPAT SYNE3 WTAP WEE1 LDHB NFE2 PRKD1 CREB1 DNM2 GATA2 BUB1 LRRK1 MET USF1 PRKACB CDT1 BCL2L1 APC TBL1XR1 DYNC1I2 OXSR1 GFPT1 RALBP1 CSK TP53RK EGLN1 AKT1 CHD2 MUC1 CBLB E4F1 EGFR SP3 GORASP2 GABARAP SLC7A11 PPARG SOD1 CYLD CDK3 ATR VAV1 PSEN1 FLT3 STK38 ANGPT1 UBE2I USP20 TRAF3 RAI14 RELA PBX2 IMPDH2 TP63 ITGB2 PTK2 XPO1 RAD17 DAPP1 CCDC88A HSPA9 TRIOBP KDM5B CCDC50 TOPORS ILF3 RUNX1 RLIM AURKB SATB2 SNCA WT1 PPM1A MAPK9 SOCS2 CAV1 ENAH PLEC HSPA1A KAT5 RXRB STAR GAB1 ACTN4 RPS6KA3 OTUD5 CSNK2B LMNA ERBB2 GSN GSTP1 DDX3X CDK9 TFEB PPP1CC IQGAP1 PHLPP1 PA2G4 RRN3 PABPC1 PKMYT1 GLS RANBP2 PRDX1 CAD CSNK1E RNF8 FKBP4 HDAC2 NF2 FLNA NCSTN ROCK2 TET2 RASA1 HTT POLR2A DNM1 NFAT5 EZR EPN1 MYCBP2 MYC BRAF SHMT1 WASL INSR VAMP2 RHEB DAB2IP BAIAP2 SNAI1 CCNY EIF4G2 NFKBIA SLC1A3 TAGLN2 STIM1 PRKCB PGR PTBP1 ARMC10 MCM2 USP28 STAT5B SOS1 GRB7 EPB41 WNK1 LRRK2 DHPS UBTF ANP32A DOCK7 E2F1 STAT5A MAX NOTCH2 PKM RPS3 CEBPB TRIM25 MAP2K3 BCL2 RCAN1 PIM1 CBX4 TERF1 CAMKK1 SPAG5 SMAD3 IDH2 PIK3R2 IRAK3 PPP2R5D PINX1 NEDD4L SET PLCG2 CC2D1A NCOA3 MAPK3 BCR CASP3 NUP50 LIMA1 PTK7 BLM FNIP1 POU2F1 WNK4 HDAC7 CDC20 OPTN AHNAK ILK MAD2L1 RAD51 SMAD4 RCSD1 PPP3CA GP1BB GIT1 MYBBP1A IRF3
Column: 12964_2025_2185_MOESM6_ESM.xlsx-K562-R_vs_K562_nodes_710-Nodes_of_the_network_representing_signaling_remodelling_in_K562-R_with_respect_to_K562; 12964_2025_2185_MOESM6_ESM.xlsx-K562-R_vs_K562_edges_1895-Unnamed_1

Genes (370): PRKD1 XPO1 LATS2 EIF4G2 CDC27 IRAK3 BLM BECN1 SP1 PRKAA2 PHLPP1 WDR62 PPP1CC SPRY2 DOCK7 ANAPC1 RNF7 PHF8 SET RACK1 TGFBR1 MTOR SIRT1 CHN2 HSPA8 INSR PML MAPK1 CIITA CTNND1 GTF2I PRKACA CDC42 RPS6KA3 MDC1 MECOM SMAD4 TBXA2R ALDH1A2 TANK CEBPA CBLB PRKG1 TRIM28 MAPK8 TIMELESS PAX7 USP28 E2F1 CUL3 GNA13 LARP6 PPARG SNCA FES RASA1 RANGAP1 LRRK2 E4F1 WNK1 SND1 FOXN3 TRIM25 CAMK1 VAV1 BMPR1A NCOA2 KMT2A CDK4 TNPO1 PPP1R15A OXSR1 PLK1 RANBP3 RIPK1 ADAM17 TAGLN2 MYCBP2 JAK1 ATR MAPKAPK5 TRIM24 MARK2 ITGAL PRKACB AXIN1 PLCG2 RET CRBN CDK5 UBE2I CDT1 ATF2 IDH1 SSH1 CCAR2 BAG3 CASP6 IQGAP1 WT1 FANCD2 CRK HDAC2 CASP3 PPP3CA TAL1 PABPC1 STK11 MYLK PRKAA1 SHC1 KPNA2 LIMK2 LRRK1 TAOK1 OTUD5 PPP2R5D FBXW8 NUMA1 TOPBP1 STAT2 ARHGEF12 TRAF2 FH PRKN STK38 DAXX BIRC2 RELA ID2 MAP2K4 BCL2L1 RAB7A SH2B1 UIMC1 RNF8 RCSD1 NR2F2 HMGA2 SKI WRN PPP1R9B BUB1 DDX5 AURKA FKBP8 SUFU ARHGAP35 DNM2 IRAK1 ILK PIM1 BCL2 CARD11 IGF1R KAT5 CSK WDR45B RAD51 CRKL PFKFB4 CYLD TOPORS EPB41 CDK5RAP2 CDK9 EIF2S2 ARHGDIA APAF1 IKBKB MET TTK GABARAP TP53RK ARHGEF6 MAPK3 TBK1 NCK1 SREBF1 CDK1 DAB2 TAB1 PARP1 ACD PRKCA OPTN BTK GSK3A SOD1 DYRK1B SIRT7 BLVRA BCL10 PRKCD MECP2 SIRT3 NR3C1 BRIP1 CDK3 VCP OGT USP20 TP53 CDC20 YES1 TYK2 EP300 NFX1 PRKAG1 DDX3X FUS BCR CSNK1E STK24 CREB1 RPA1 EZR TUBB CARM1 HIPK2 PTEN TRADD PPP2CA KSR1 WEE1 RNF111 NUAK1 PPP1R1B SMAD3 RB1 CAV1 ERBB2 SRC FADD IDH2 PRKCE PPP5C PTPN12 PRKDC SOS1 ANXA1 SMAD5 MAVS PTK2 STK38L TP53BP2 MAP2K7 SIK3 BRD2 CAMKK2 CSNK2A1 NME1 PBK MITF KEAP1 BID DVL2 GLI3 SPEN HSPA1A PCBP2 RIN1 MAPK12 PTPRC RBPJ CAPN2 GATA1 MYC PPME1 RAF1 SP3 FLNA TTC5 ROCK1 FER MAPKAPK2 PIM2 PAK1 MAPK6 RXRB GRK2 SMAD2 NBR1 UBTF ALDH1A1 PKM NTRK1 MSX2 ROCK2 PPP2R5A GEM PRKCB GIT1 BAK1 PER2 KDM5B PRKAR1A PIK3CB MAPK14 AKT1 STAT5A CASP7 CLSPN PPM1A EPN1 BRAF NCSTN RHEB IRAK4 FLT3 IKBKE TET2 RPS6KA4 EGFR PAK4 CALM1 CSNK1D NFKB1 CHD2 ATM UBA1 AMFR NF2 SNX9 RACGAP1 STAT1 NFKBIA NEDD4L CDKN1A DHX9 KIFC1 ITCH MAP2K3 GNAQ PBXIP1 RALBP1 JUN TP63 RBBP8 KDM6A GRB10 XIAP LYN PPP3CB SREBF2 TNK2 PRKD2 MAPK9 MTSS1 AP2M1 MAGEA3 EIF2AK2 NUMB RLIM FBXW7 MAX HSP90AB1 RANBP2 PRKAB1 UBE3A PPM1B CAMKK1 TNFRSF1A AURKB SPAG5 CEBPB ABL2 SGK1 CSNK1A1 CSNK2B
Column: 12964_2025_2185_MOESM6_ESM.xlsx-K562-R_vs_K562_edges_1895-Edges_of_the_network_representing_signaling_remodelling_in_K562-R_with_respect_to_K562

Genes (12): KIT CORO1C TPM1 ACTN1 MYL6 NQO2 DDR1 SPTBN1 PDGFRB FUS MYH14 DDR2
Column: 12964_2025_2185_MOESM10_ESM.xlsx-Sheet1-Unnamed_0

Paper: PMC11987405 (part 2 of 2)
